Paper: PMC10601311
Gene lists read by software from the paper's tables and supplementary files (Rummagene). Names were converted to human gene symbols, whatever the organism studied; row order is not kept.

Column: 10020_2023_Article_739.nxml--Unnamed_0
Caption: as Decision Tree, LASSO, Random Forest, GBDT, and XGBoost. The top ten genes (Table **1**)  The quantified importance of prognostic disulfidptosis-related messenger genes by machin learningGBP5HLA-DQA1HLA-DRACD79AHE5HLA-DMBLTBCD2GZMACCL5
Genes (10): CCL5, CD2, CD52, CD79A, GBP5, GZMA, HLA-DMB, HLA-DQA1, HLA-DRA, LTB
